Paper: PMC11737298
Source: Rummagene, which extracts columns of genes from supplementary tables. Genes are given as human symbols even where the study used another organism, and not in the table's order.

Column: crc-24-0170_supplemental_table_2_suppst2.pdf-0-gene
Genes (15): MYC EEF1B2 NPM1 ASS1 FABP5 RACK1 TMC6 CRIP1 LDHB H4C3 LY6E ATF5 TIMM13 HMGB3 LAMP5

Column: crc-24-0170_supplementary_table_4_suppst4.pdf-0-gene
Genes (15): CD74 UBC JUN LYZ MARCKS JUND HSPB1 ZFP36L1 S100A8 RHOB UBALD2 RBM39 YPEL5 KLF4 S100A9

Column: crc-24-0170_supplemental_table_5_suppst5.pdf-0-gene
Genes (14): BIRC3 H1-4 PTPN1 IL6ST HMGB3 CREB3L2 SMAP2 FKBP5 AP1S2 PHACTR3 IFI16 H1-3 CXCR4 DDIT4
